Source: Rummagene, which extracts columns of genes from supplementary tables. Genes are given as human symbols even where the study used another organism, and not in the table's order.

Genes (51): CCNA2, MSH2, FGFR1, PTK2, GBP1, GBP5, DICER1, PSMB8, PXN, BCL2, ARF1, PPP2CA, VEGFA, IL23A, NAP1L1, TIMP1, SMAD2, ANKRD22, P2RY14, IFIT2, GZMA, WARS1, ANXA1, PTGES3, MYH11, PRF1, BTN2A1, CDC16, FN1, ITM2B, IL27, CASP3, CXCR4, FAS, SHC1, CRACR2B, PABPC3, GBP2, GPT, CDK6, TAP1, FEN1, ATM, MCAT, GAPDH, LGALS1, P2RX7, IL15, IRF1, EPSTI1, CASP8
Column: fmicb-11-614940.nxml--Gene_Protein
Caption: al., 2011. Aberrant proliferation and expression of genes associated with cell cycle in HAM/TSP (**Table 2**)  Alteration of transcriptomic profile of cellular pathways in HAM/TSPSTAT1*ANKRD22GBP1GBP5EPSTI1P2RY14FVGR1BWARSIL15IRF1VEGFASMAD2IFIT2IL23ACyp4f2Mab21L2IL27TNFRGBP2SHC1CCNA2CDC16CDK6Morf4NAP1L1SC02CD95BCL2CASP3CASP8MYH11PPP2CAITM2BSUM02P2RX7PABPC3CRACR2BhnPvNPAlScrt2XP06Histlh3iHistlh3bHistlh3eATMMSH2FEN1ANXA1PTGES3FGFR1PTK2TAP1PSMB8TIMP1PXNCXCR4FN1BTN2A1LGALS1ARF1ATP5eGPTMCATGAPDHNacap1TRXRGZMAPRF1FasLDICER1

Paper: PMC7783048
